Paper: PMC11982189
Gene lists read by software from the paper's tables and supplementary files (Rummagene). Names were converted to human gene symbols, whatever the organism studied; row order is not kept.

Column: 41598_2025_93369_MOESM1_ESM.docx-4-Antibody
Genes (8): GAPDH GOLGA2 GORASP2 MAP2 NES PAX6 POU5F1 SOX2
